Paper: PMC12786832
Source: Rummagene, which extracts columns of genes from supplementary tables. Genes are given as human symbols even where the study used another organism, and not in the table's order.

Column: ijms-27-00532.nxml-Table_1-Gene
Genes (10): EZH2 TP53 BRAF NRAS CDKN2A NF1 PTEN PREX2 ARID1A ARID2
